Paper: PMC6556381
Gene lists read by software from the paper's tables and supplementary files (Rummagene). Names were converted to human gene symbols, whatever the organism studied; row order is not kept.

Column: v1.xml-Extended_Data_Table_1-Gene
Genes (6): CENPA, CEP192, NCAPH2, NUP107, RACGAP1, TUBB4B
